Paper: PMC12847018
Source: Rummagene, which extracts columns of genes from supplementary tables. Genes are given as human symbols even where the study used another organism, and not in the table's order.

Column: Table5.xlsx-Sheet1-Supplementary_Table_5_Univariate_Cox_regression_analysis_of_the_marker_genes_of_NUhighepi_in_TCGA-BRCA
Genes (26): ADK ATP5MC3 CXCL13 CXCL14 DCTPP1 DUT GGCT KDELR2 KIF5B MRPL15 PAICS PCMT1 PDSS2 PGAM1 PRDX1 PSMB1 PTMA QRSL1 RAD21 RPA3 TAGLN2 TFF1 TUBA1B TUBA3D UBE2T YWHAB
